Gene lists read by software from the paper's tables and supplementary files (Rummagene). Names were converted to human gene symbols, whatever the organism studied; row order is not kept.

Genes (7): WNT2, MACF1, ADAMTS20, TTN, RASA1, APC, TP53
Column: pone.0126670.pdf-2-Gene

Genes (164): G3BP2, KIT, DGKA, CDK19, REL, UGT1A1, HECW1, PRKCE, PTK2, RRAS2, IGFBPL1, NCK1, MACF1, BAP1, ACAP1, MAPK9, FBXW7, TRIM28, ATOH1, HES6, DAB2, CTNNA1, CDC25A, SGK2, JAK3, CCND3, CCNP, LRRK2, ETS1, IGF2R, TRAF2, HUS1, PRDM5, ARHGEF11, EPHA1, NKD2, ZEB1, TNPO1, CDC73, SNAI3, MAP3K11, NPM1, TWF2, DUSP14, MYH9, CDKN3, AKT3, TK1, MTMR3, SULT1A1, EREG, PIM1, KDM5C, ITPR1, PIK3C3, PPM1H, VEGFD, TP53BP1, RALA, TMEM132B, RPS6KA2, PTPRF, ADRA1A, PRRC2C, SLF1, MYBL2, TCF3, NEK2, CHD5, BIK, PDIA4, NUMB, PAK4, XRCC2, PTPN21, STK32C, CRKL, NMUR2, BMI1, RASA1, AR, RING1, EXOC2, PLD1, MAPK1, ROCK2, TENT5A, PES1, SPRY2, MSH2, HIPK2, SLC4A4, FPR3, BCL3, GRK5, DNMT3B, IRAK3, BCL11A, STAT4, PARP4, LEF1, WSB1, FOS, USP28, USP7, TET2, TGFBR1, CHRNA5, RAC1, LAMP1, MECOM, SMARCA4, TNFRSF11A, RB1CC1, FGF3, ERBB3, GSK3B, DDB1, TAF1L, EIF2AK1, GOLIM4, ZNF831, CD248, MMP2, POLM, AXIN2, ATG12, IL12A, CA12, NRG2, PLAGL1, WNK4, PHF20, PRKACB, SOX11, ADGRL2, GEN1, TSC1, CDKL2, INPP4A, MAP1LC3B, VHL, DLG1, EPHA8, HAPLN1, NFKB2, CCKBR, BOK, CBLC, HRAS, SIX4, MLH1, ADAMTS20, ORAI1, RFC5, MCHR2, ITGA9, FANCL, BTG2, CYB5D2, E2F3, PCM1, CASK, SENP6
Column: pone.0126670.s001.docx-0-ABCA1
Caption: genes were based on the Agilent 50MB Sure Select capture (See Table A in **S1 File**)  Combined file of supporting tables.Table A. The list of 1321 genes for targeted sequencing; Table B. The sample sequencing metrics; Table C. The Mutation sequencing metrics.(DOCX)  Click here for additional data file

Genes (164): PTPRG, CDS1, TRAF3, SERPINB5, HCCS, PDK1, GPC5, CBX4, DNTT, MCL1, TRIM33, PLAT, WNT1, IRAK4, MAPKAP1, CDC25B, GRM1, HLA-A, DGKB, CRLF2, ZEB2, DDB2, PCNA, SLC6A18, NOS1, KDM6A, CNTN1, ACVR1B, E4F1, MAPK10, ARHGEF12, STAT5A, TAL1, HES7, SGK3, NEK7, FANCM, PREX1, ITGAL, RELA, STK33, FOSL1, CTNNB1, ETS2, IKBIP, JUN, SKP2, CDKN1A, ADAMTSL3, ITPR2, BCL6, TP63, TLE4, NPY2R, SPTAN1, CA9, RALB, PPM1L, TMEM161A, TNPO3, BARD1, SNX13, MTOR, USP8, RFX2, LGALS7, BLTP3B, CCL18, TEX14, EPHA10, MMP8, ADGRL3, MSH3, ROR1, TNFRSF1A, GLI1, HRK, FANCA, XRCC3, NRK, BIRC2, CHD8, INPP4B, NCK2, ARAF, RIPK1, CASP2, FKTN, MEF2C, USP33, DLL1, ALK, RAD18, CCNDBP1, KLF6, EIF4E, ATP8B1, SMARCB1, TCF4, PSEN1, SUZ12, PIK3CA, LTO1, PAK6, ERG, VPS13B, PIM2, HECW2, MLH3, NUMBL, IL12B, CD33, PAX3, GSPT1, MAP1LC3C, PRKCG, RASA2, LRRN3, EXOC4, PFKFB1, GAB1, ATG16L1, SOX2, TSC2, ADRB3, NFKBIB, DUSP2, TWIST1, PTPN22, EPHB1, MYC, CDK2, FGF4, CHRNB4, FCGR3A, ERBB4, PHLPP1, BMP2, TGFBR2, BTK, MYLK2, MGMT, BPTF, LARGE1, NKX2-1, ANO1, MAG, PTK2B, BCL2, RBBP4, IGFBP1, RPS6KA3, FRMD7, CYLD, MAP3K14, POLN, WT1, PLD2, AXL, RRM2B, CILK1, PRKACG, CDH1, DAXX
Column: pone.0126670.s001.docx-0-ABCA3

Genes (163): COL11A1, MUC1, LRP1, DLL3, ORM1, CABLES1, NEK8, RASA3, ATR, MICAL1, JUNB, ACVR2A, MAPK13, MYCL, ID1, GRM3, FGFR1, KMT2A, MSH4, RAD21, TP73, TRIM36, NFKBID, ADCY1, HCRTR2, TRAF4, KNTC1, GLI3, PREX2, GAB2, CDH11, ADGRA2, RBL1, POLQ, RUNX1, MCM3AP, HSD11B1, LGR5, FLI1, CCL2, PSEN2, DGKG, DOK1, XRCC5, MAP3K2, ITGAV, USP9X, YBX3, TNFRSF8, TCF7L2, CASP8, THBS1, VRTN, WWP2, USP34, ZMYM2, PKHD1, FANCB, BMP4, TYK2, NLE1, MAGI1, LTA, WNT10B, NOS2, ERC1, DUSP4, NRP2, PFKFB2, IRF4, CCNE1, CTNND2, CBX7, NUP153, BTRC, ERGIC3, PPP1CC, RSKR, PAK5, HMGA1, PTPRJ, MAPT, STK36, PTPN3, NPY5R, PLXNB3, ELP1, RIPK4, TSHR, SESN2, CHUK, SOCS1, EPHB2, EPHA2, IGFBP2, FSCB, FOXL2, TMPRSS2, MYO1B, CDKN1B, KDR, BIRC3, GSTP1, TLN1, ARAP3, ELK1, ROR2, TANK, DDIT3, BCL9, EXT1, PAX5, PIK3CB, ATG16L2, MELK, AFF4, SLC6A2, RELB, FEN1, SMC6, APAF1, CEBPA, MMP9, PDK3, DBF4, CDC25C, STAT5B, PRKAG1, SLC17A5, CDK4, RALGAPA1, ETV1, CHEK1, BRAF, SRC, SYK, BCL2A1, ALOX12B, SPEG, NCOA2, ARID1A, RGL1, LATS1, RPS6KA4, CYP1B1, CD34, MAP2K1, HEY1, TOP1, AZI2, INPP5A, IL1B, PDCD4, PLAU, HERC1, PRKCH, PTP4A3, PHLPP2, TFDP1, ITPR3, ULK1, ECT2, FAS
Column: pone.0126670.s001.docx-0-ABCB1

Genes (163): LRP1B, MYCN, BMPR1A, GLP1R, CDC42, EXT2, HMGA2, KEAP1, PLCB1, ATRX, PTPN1, INPPL1, FER, CDK5, ALOX15, IDH1, IL21R, MSH6, MUC16, NQO1, KAT2B, BIRC5, MN1, STIL, GRM5, PKM, NCOA7, HEY2, TMPRSS6, EPHB3, TRAF5, ATG2B, CDKN1C, LATS2, TRIM37, ADA, SLC19A1, RGL2, IGFBP3, TOP2A, NOTCH1, DOT1L, RAP1A, SH3GLB1, AKAP6, PIK3CD, TFE3, ITGB2, BAX, POU1F1, PAX6, FGFR2, TPD52, DUSP5, AREG, PDGFA, EPHA3, ROS1, NFKBIE, MAPK3, RAD50, DGKZ, NEK9, MAP2K2, WEE1, ITSN2, SYNE1, KAT6B, SETD2, PMAIP1, PPP1R3A, CAD, SPEN, PTPN5, CELSR1, ERN1, CCNE2, LTBP1, MAP3K5, MINK1, ELK3, PALB2, SMG1, DDR1, KRAS, CIC, UBA1, THEM4, PFKFB3, CYP2C19, DBF4B, PRKAG2, USP42, TLR2, BRCA1, TBCK, MEN1, RUNX1T1, FLNB, PHOX2B, RET, SOD2, EEF2K, CCL8, SLCO1B3, NUP214, XRCC6, APBB1IP, TSPAN31, FOXM1, CASP9, CBX8, ULK2, BAD, GAB3, PDPK1, MARK1, IRS1, RPS6KA5, CSF1R, BUB1, ERCC2, PTCH1, FASLG, CHEK2, SRF, TDG, ARID3A, P2RY10, ADCY9, CD4, LHCGR, STMN1, ZMYM4, TNFSF11, RASGRF1, IKBKB, PTPRS, ETV4, WNT2, NTRK1, COL14A1, PRKAA1, PRKCI, UVRAG, CTSH, HERC3, DLL4, XBP1, GSTT1, BCL9L, HSD17B2, RBL2, CDH2, HDAC1, FSCN1, MAGI2, BCL2L1, HCAR1, NLK, RNF123, FANCC, MCPH1
Column: pone.0126670.s001.docx-0-ABCC2

Genes (163): BRCA2, BCL2L11, KMT2C, LRP5, ZNF148, SMAD2, PTPN6, ADAM17, HEYL, MAPK7, MYD88, ALPK2, FURIN, RAD51, STMN3, DPYSL4, PRKAA2, RYK, VAV1, DUSP6, EPHB4, SPO11, PDZRN4, RAP1GDS1, GABARAPL1, FES, GLS, GPR84, CDC42BPA, CELSR2, TTBK2, PDGFB, BIRC6, REV1, FOXO1, ERN2, HNF1A, RBP2, MAGI3, LCK, TFEB, CLSPN, NTRK2, NR0B1, RHEB, INSR, NEDD4L, RPS6KA6, DNAH8, P2RY8, ATG4D, CDKN2A, TLR3, BCORL1, MITF, TPMT, PIK3CG, EDRF1, MOS, SFN, WNT2B, MUC4, MARK4, TNF, PTPN11, FGFR3, TOP2B, RASGRF2, AURKA, THRAP3, CD44, FLT1, ITGB3, COL1A1, CAV1, NSD2, GSX2, PKMYT1, ETV5, BMPR1B, LIG3, ILF3, MSN, STIM1, FASN, DBN1, EZH2, PML, PIAS1, PRKN, NLRP1, PFKFB4, TRIM47, IRS2, IKBKE, BAZ1A, ADGRB1, EGF, MAP3K6, ELP2, CCR3, GSE1, HDAC2, HSF1, CYP2C8, DDR2, TNK2, TRAF6, PTPRT, ADH7, SRPK2, HERC6, PRKCZ, ERCC3, NFKBIZ, DIP2C, USP43, AKAP9, ULK3, CCNA1, KCNH8, PLCB4, KSR1, ARNT, GRM6, CDH20, IDH2, NOTCH2, MDC1, SORL1, JAG1, CHIC2, TEC, PPARA, FANCD2, SYNE2, RPL10, APC, TBK1, CDK6, CSK, PAX7, UBASH3B, NF1, SLC22A2, PTCH2, SMO, PPP2R1A, EPHA4, YWHAQ, SHC1, CALCR, PRKAG3, NUP98, ARFRP1, RNF213, XIAP, LTBR, CUBN, IGFBP4, MAP2K4, MERTK, N4BP2
Column: pone.0126670.s001.docx-0-ABCC3

Genes (163): WNT4, PKN3, AURKB, USP5, ETV6, CDK7, LRP6, TBKBP1, DNAJC24, STON2, ATG5, RAD51C, ERRFI1, LIG4, PTPN9, PTPRU, IRS4, MUTYH, MAPK8, FGFR4, RPL36A, PLCG1, ZAP70, CD79A, TRIO, PPP2R2B, EGFL6, GTPBP4, NOTCH3, DDX1, TAB3, SOS1, CDC42BPB, FBXL6, GABPA, MAP3K8, TLR4, HSP90AA1, IKBKG, RBPJ, FGF10, ARRB1, PTEN, PIK3R1, CX3CR1, ALPK3, TGFB1, PAXIP1, CBFA2T3, PRKAB1, RASGRP1, PTPN12, EPHA5, CALCRL, INSRR, STK11, CFAP54, PIK3C2A, MAP2K6, PRKAR1A, UNC79, SFRP1, ENPP2, NBN, BMPR2, JAG2, HDAC4, DIS3, CSMD3, RHOBTB2, F2RL2, SMYD2, WIF1, GRB10, CYP2D6, LCP1, BCL2L14, PGR, IGF1, BRD2, SIK1, NF2, ITGB4, CDKN2B, ADAM29, ILK, MAS1, CCDC63, TECTA, CHKA, FOXO3, FANCE, SRSF6, PPARG, DTX1, TNFAIP3, MPL, RAPGEF2, TPO, FLT3, HOXA3, MET, GRM7, BBC3, VEGFA, UBP1, SPOP, BIRC7, RPS6KB1, GNA11, MDK, CCNA2, OBSCN, UMPS, PARP1, EPHB6, MST1R, CDH5, TRAF7, ERCC4, PMS2, KSR2, KDM1A, DCC, REV3L, FUT4, TTK, IGFBP5, NGFR, ADHFE1, NRARP, TIAM1, APC2, ROBO1, LTF, TNKS, HES1, COL7A1, MYEOV, ZNF217, TOPBP1, PDGFRA, CLTC, PAG1, HGF, NEIL3, ARHGAP26, SMAD3, XPA, ADGRB2, PRKD1, CENPF, SDHB, NTRK3, MAMDC4, AKT1, NLRP3, SLC2A1, BCR, PEA15, CCR5, DUSP9, MKNK1
Column: pone.0126670.s001.docx-0-ABCC4

Genes (164): NLRP5, ALS2, HOXA9, FOXP3, MRE11, USP54, GRB2, CLU, VEGFC, APEX1, PDGFRB, MAS1L, BCL2L15, PXN, MDM2, TNFRSF10A, FADD, NCAM1, CDK1, CDK8, MLLT6, DDX10, CDC6, SLC2A3, PPP2R3A, FLT4, UBR4, SZRD1, CDKN2C, MYB, NUAK1, DNMT1, CREBBP, TTN, TRADD, TRIB3, XPC, TLR7, PER1, POLE, SIRT1, HES4, MAP3K9, NRAS, MEX3B, ROBO2, FH, RECQL4, BMX, TBX22, BECN1, CYP3A4, NEK10, STAT1, PRKD2, CXCR4, DCLK3, PTGFR, PLCG2, KTN1, NFATC3, CD79B, RFC1, RPS6KB2, ADGRB3, PIK3C2B, ARHGAP29, PAK1, CNTRL, SNAI1, EPO, MYH1, HDAC9, CCDC82, SFRP2, KIF16B, MTHFR, CBL, TICAM1, STYK1, JAK1, LMO2, SMAD4, HSP90AB1, ASXL1, SDHC, PIK3R2, LDHA, RAPH1, CARD11, SOS2, IQGAP1, MKNK2, RPS6, AURKC, TACR3, HIF1A, ITK, RICTOR, GRM8, RAD54B, FANCF, AKT1S1, BRD3, DYRK2, PLA2G4A, SPRED1, MAPK8IP2, IGFBP6, ZNF384, EP300, TENM1, WNT9B, BCAT1, ZBTB16, TNKS2, MAN1B1, PRKAB2, WHR1, FYN, CSNK1G2, PARP14, UPP1, ERCC5, NIN, CHKB, PHB1, RASSF1, EVC2, ATG9B, GADD45G, WNK1, TEK, NOTCH4, EPHA6, IGF1R, ITCH, LTK, CCND1, TGFB2, CD14, PPARGC1A, ING4, GNAQ, ADAM33, TRIP11, EGFR, IKZF1, ESR1, DKK1, BLM, LRRC10, PTPRC, KDM4C, GUCY1A2, DUSP1, ADORA2A, FGF19, MAP2K7, TP53, PCDHB2, PTPN13, FBXO10, PRKCA
Column: pone.0126670.s001.docx-0-ABL1

Genes (163): LRRC7, PRKDC, TICAM2, BRIP1, MAST4, POLL, STK32B, MTM1, CD22, FANCG, IGF2, SMAD7, APOB, TNNI3K, PTPRD, SGK1, RPS6KA1, STAT3, RIF1, ANAPC5, FGF2, UBR5, GATA1, DDX11, LDHB, TP53AIP1, EWSR1, SPRY1, NRBP1, DUSP10, ADORA2B, ARHGAP6, EP400, ATM, LYN, HSPA2, PYGO2, TCF12, ADAMTS18, CDC7, DCLRE1C, PARP2, CRHR1, VEPH1, PHF14, TMEFF2, MAP4K4, SLC2A4, CDK9, DLC1, REG4, USP24, NLRP8, TRIM24, EGLN1, HIP1, RFC4, MAPK8IP3, TRRAP, GSK3A, ERCC6, PRDM16, HOXD13, AKT2, IKZF3, BMF, WRN, ITPA, PTPN14, SDHD, CHRNA3, PDGFRL, PERP, NCDN, KDM5A, LAMC1, MDM4, STKLD1, PPM1D, NEK11, PAK3, CYP3A5, FZD10, BAK1, GNAS, E2F1, TERT, IGFBP7, RB1, NFKB1, BCL2L2, PCGF2, ATG10, ROCK1, AXIN1, WNK2, CDK12, ITGA10, IRAK2, TRAF1, TUBD1, ESR2, CCKAR, USP6NL, MMP16, EPHA7, CFAP47, NUAK2, MGA, SIRT6, PIK3C2G, JAK2, MAP3K1, GRIN2A, MS4A1, FHIT, INHBA, ADGRL1, DNMT3A, CD8A, CCND2, ZC3H12B, PRKCD, XRCC1, AMER1, SNAI2, TAF15, CBLB, ERBB2, CMAS, KISS1, RARA, SUFU, ZNF442, BCL10, FN1, TNFRSF10B, PRKACA, MYBL1, CES3, CTDP1, HES5, MYH11, GUCY2F, RAF1, FOXP4, BNIP3, NIPBL, HDLBP, MKRN3, BID, PIK3R3, TGFB3, SOX10, FBXO32, KNL1, PLCH1, RPTOR, MAP1LC3A, PTGS2, CDKN2D, PLAG1, OR8G1
Column: pone.0126670.s001.docx-0-ABL2

Genes (75): TPO, RASA1, CX3CR1, PTPRD, TCF3, TTN, ROBO1, SYNE1, ITGAL, TCF12, LRP1B, TP53, PPM1H, MPL, PTPRC, ADAMTS18, SMAD4, RB1CC1, MMP2, MACF1, SNX13, NTRK2, MAP3K5, EPHA5, TEX14, SIRT6, RPS6KB2, PRKCZ, FBXW7, ITGA10, PIK3CG, VRTN, WNT2, FANCG, ZNF217, TNKS, ETV4, ABCA3, HSP90AB1, PTPN13, MGMT, MUC16, DGKB, MAPK10, TRAF4, ZNF831, MARK1, PREX1, NOS1, ERBB4, TOP2B, MGA, APC, SMAD3, KNL1, JAK1, PARP14, COL7A1, MAGI2, PCM1, ADAMTS20, CIC, TOPBP1, TACR3, KNTC1, CHD5, BRCA2, HERC1, BCL9, MAST4, STIM1, SMAD2, GPC5, ADCY1, CSMD3
Column: pone.0126670.s001.docx-2-Gene

Paper: PMC4431733
